Paper: PMC10024630
Source: Rummagene, which extracts columns of genes from supplementary tables. Genes are given as human symbols even where the study used another organism, and not in the table's order.

Column: IJI2023-5480199.nxml--Parameter
Caption: p=0.0009; +19.9%, p=0.0022; +38.3%, p=0.0067; +22.0%, p=0.0492; +30.2%, p=0.0219; +17.0%, p=0.0007; +31.9%, p=0.0031; respectively; **Table 3**  The concentration of selected cytokines and chemokines, i.e., granulocyte colony-stimulating factor (G-CSF), granulocyte-macrophage colony-stimulating factor (GM-CSF), growth-regulated oncogenes/keratinocyte chemoattractant (GRO/KC), interferon γ (IFN-γ), interleukin 1α (IL-1α), interleukin 1β (IL-1β), interleukin 2 (IL-2), interleukin 4 (IL-4), interleukin 5 (IL-5), interleukin 6 (IL-6), interleukin 7 (IL-7), interleukin 10 (IL-10), interleukin 12 p70 (IL-12 p70), interleukin 13 (IL-13), interleukin 17A (IL-17A), interleukin 18 (IL-18), monocyte chemoattractant protein 1 (MCP-1), macrophage inflammatory protein 1α (MIP-1α), macrophage inflammatory protein 3α (MIP-3α), regulated upon activation, normal T-cell expressed and secreted (RANTES), tumor necrosis factor α (TNF-α), and vascular endothelial growth factor (VEGF) after eight-week N-acetylcysteine (NAC) treatment in the left ventricle tissue of rats fed a standard diet (control) or a high-fat diet (HFD). The cytokines and chemokines content was examined by the bio-plex immunoassay kit. The data are expressed in picograms per milliliter as the mean ± standard deviation (SD) and based on ten independent determinations (n = 10). The significant differences were assessed by two-way ANOVA followed by a respective post hoc test (Tukey's test and t-test). ∗p < 0.05, significant difference compared to the control group; #p < 0.05, significant difference compared to the HFD groupG-CSFGM-CSFGRO/KCIFN-γIL-1αIL-1βIL-2IL-4IL-5IL-6IL-7IL-10IL-12 p70IL-13IL-17AIL-18MCP-1MIP-1αMIP-3αRANTESTNF-αVEGF
Genes (14): IL10, CCL23, IL4, IL17A, CCL5, CCL2, IL13, IL2, IL6, IL1B, IL5, IL18, VEGFA, IL7
